Paper: PMC5657128
Source: Rummagene, which extracts columns of genes from supplementary tables. Genes are given as human symbols even where the study used another organism, and not in the table's order.

Column: 12933_2017_620_MOESM1_ESM.docx-3-Unnamed_0; 12933_2017_620_MOESM1_ESM.docx-4-Unnamed_0; 12933_2017_Article_620.nxml--Unnamed_0
Caption: characteristics of the three studies separately and according to tertiles of PP, respectively. Table **3**  Associations between circulating levels of MMP-1, -2, -3, -9, and -10 and TIMP-1 and PP (pooled data, n = 1517)MMP-1MMP-2MMP-3MMP-9MMP-10TIMP-1
Genes (5): MMP9 TIMP1 MMP3 MMP2 MMP10
